Paper: PMC5206674
Gene lists read by software from the paper's tables and supplementary files (Rummagene). Names were converted to human gene symbols, whatever the organism studied; row order is not kept.

Column: srep39883-s2.xls-Table_S1-Unnamed_10
Caption: Supplementary Tables
Genes (1009): ABCB7 ABCD3 ABCG1 ABL1 ABLIM1 ABLIM2 ABTB2 ABTB3 ACACA ACBD6 ACE2 ACOT12 ACSS3 ACVRL1 ADAM18 ADAM23 ADAMTS16 ADAMTSL2 ADAP2 ADAT1 ADCY1 ADCY3 ADD2 ADGRD1 ADGRF5 ADGRG2 ADNP2 AEBP2 AFAP1L2 AFDN AFF2 AGAP1 AGPAT4 AIFM1 AKAP11 AKAP17A AKR1B1 ALDH7A1 ALG14 ALOX5 AMOT AMPD3 ANK1 ANK2 ANKDD1A ANKFY1 ANKHD1 ANKRD13D ANKRD6 ANOS1 APBB2 APLP2 APOA4 APOOL APP ARFGAP3 ARFGEF2 ARHGAP21 ARHGAP26 ARHGAP27 ARHGAP6 ARHGEF11 ARHGEF6 ARID5A ARL15 ARL2 ARMC3 ARMCX6 ARSG ASAP2 ASB18 ASB2 ASGR2 ASPHD1 ASRGL1 ASTE1 ATE1 ATF7IP2 ATG4A ATG7 ATP23 ATP2A3 ATP2B3 ATRX AVL9 B3GALT2 BABAM2 BACE2 BACH2 BAHCC1 BATF2 BAZ2B BBOF1 BCAS3 BCCIP BCOR BCORL1 BDKRB1 BEND4 BEX1 BEX5 BLTP3B BLVRA BMP6 BMP7 BMX BOD1L1 BPIFA3 BPNT1 BRCC3 BRINP3 BROX BSPH1 BTBD16 BTK C10orf90 C12orf56 C1orf21 C1orf74 C2CD3 C9orf78 CA8 CAB39L CABLES1 CACHD1 CACNA1E CACNA1F CACNG4 CADPS2 CALR3 CAMSAP2 CAPZB CARMIL1 CARS1 CASP2 CASP6 CBL CC2D2A CCDC170 CCDC30 CCDC73 CCDC88C CCNT1 CCNY CCR7 CD109 CD244 CD300LG CD38 CD44 CD59 CD99L2 CDC14A CDC42BPA CDC7 CDCP2 CDK15 CDK16 CDS1 CELSR1 CENPI CEP131 CEP19 CEP70 CEP83 CEP89 CFAP251 CFAP298 CFAP43 CFAP44 CFAP58 CFAP77 CFH CFI CHCHD2 CHD3 CHIC1 CHKA CHM CHN2 CHRDL1 CHST11 CIB2 CIMIP1 CIZ1 CLCA2 CLCN4 CLEC18A CLEC3A CLIC5 CLIP4 CLMN CLTRN CNGB1 COG7 COL14A1 COL18A1 COL19A1 COL27A1 COL4A1 COL5A1 COLGALT2 COPS8 CPD CPLANE1 CPNE5 CPSF3 CPT2 CRISPLD2 CRLF3 CRYL1 CSMD2 CTIF CTNND1 CTPS2 CUBN CWF19L2 CXCL13 CXCL2 CXorf65 CYFIP2 DBNDD1 DCDC2 DCDC2C DCP2 DCTD DCUN1D4 DDB1 DDC DDX3X DDX59 DDX60 DESI2 DGKD DGKK DHCR24 DIAPH1 DIAPH2 DIPK2B DIS3L2 DIXDC1 DKC1 DMTN DNM1 DOCK5 DOCK8 DOCK9 DOP1B DPP6 DPY19L1 DPYD DRC11L DRC8 DRGX DSP DSPP DSTYK DUSP3 DYNC2I2 E2F1 EAPP ECD ECHDC2 EDA EDARADD EEA1 EEF2 EEIG2 EFCAB11 EFCAB6 EGFL6 EGLN3 EIF1B EIF3M EIPR1 ELAC2 ELF1 ELK1 ELMO1 EMC8 ENDOD1 ENOPH1 ENOX1 ENTREP1 EPB41L3 EPCIP ERCC6 ERGIC1 ERMAP ESD ESX1 ETV6 EVA1C EXOSC2 EXT2 EYA2 EYA3 F13A1 F8 F8A1 FAF1 FAM124A FAM13B FAM169A FAM171A1 FAM171B FAM186A FAM186B FAM50A FAM89A FANCA FANCM FAR1 FAT1 FAT3 FBN2 FBN3 FBXL18 FBXO3 FCF1 FERMT3 FGD6 FGF14 FHDC1 FHL1 FHOD3 FILIP1 FKBP9 FNBP1 FOXN3 FOXO3 FOXP3 FOXP4 FRMD7 FRMPD1 FRMPD4 FRY FUNDC1 FUNDC2 G6PD GAB3 GAL3ST3 GALK2 GALNT16 GALNT18 GALNT2 GAPVD1 GAS7 GCC1 GCC2 GCLC GDI2 GFOD1 GFPT1 GLE1 GLG1 GLP2R GLRX3 GMDS GOT1 GP2 GPA33 GPAT3 GPATCH1 GPC3 GPC4 GPCPD1 GPKOW GPM6B GPR158 GPR50 GPRASP2 GRAMD1A GRAP2 GRB10 GRHL1 GRIA3 GRIK1 GRIK3 GRIK4 GRIP1 GRIPAP1 GRM1 GRPR GRSF1 GSG1L GTF2IRD1 GTF3C1 GTF3C5 GTSE1 HACE1 HACL1 HAL HAUS7 HAUS8 HDAC4 HDAC6 HELB HELQ HERC3 HHAT HNRNPA2B1 HNRNPA3 HNRNPM HOXB7 HOXB8 HR HS3ST3A1 HS6ST2 HSPA12A HTR2B HTRA1 HUNK HUWE1 IGF1R IGF2R IGSF3 IKBKG IL10RA IL1RAPL2 IL2RG INO80D INPP5A INSIG1 INSL6 INSYN2A INTS2 INTS6L IQSEC2 IRAK1 ITGA3 ITGA5 ITGA8 ITGAL ITK IVNS1ABP JAKMIP3 JARID2 JOSD1 JPH3 KALRN KATNIP KCNE3 KCNG1 KCNH8 KCNJ4 KCNT1 KCNT2 KCTD13 KCTD9 KDM1B KDM6A KIAA0232 KIAA0319 KIAA1549 KIAA1549L KIAA1755 KIAA1958 KIF19 KIF26B KIF5A KIF5C KIT KLF13 KLHL2 KLHL29 KLHL3 KRABD2 KRT39 KSR2 KXD1 L1CAM LAD1 LAMC3 LAMP2 LAPTM4B LARGE1 LAS1L LCLAT1 LCN12 LCP1 LDAH LDHD LDLRAD3 LDLRAD4 LHPP LIAT1 LIMK1 LIN28A LIN54 LIN7A LMLN LMX1A LNX2 LONRF3 LPGAT1 LRCH1 LRGUK LRP5 LRRC41 LRRC63 LRRC71 LRRK1 LTA4H LY96 LYAR LYRM7 MAGED1 MAGED2 MAGED4B MAGI3 MAGIX MAGT1 MAK MAL2 MAML3 MAMLD1 MAN1A2 MAOA MAOB MAP2K4 MAP3K4 MAP7D2 MAP7D3 MAT1A MBNL2 MBNL3 MBOAT1 MCF2L2 MCTS1 MCUB MECP2 MED12 MED14 MED27 METTL25 MGAT4C MGAT5 MGMT MICAL3 MICU1 MID1 MID2 MKI67 MKKS MLLT3 MOB1A MOG MOGAT1 MORF4L2 MOSPD1 MPP1 MRC1 MRE11 MRPL48 MSL3 MSMB MT-ND2 MTARC1 MTFR1L MTM1 MTMR1 MTMR2 MTSS1 MTUS2 MVP MYBPC3 MYH10 MYO16 MYO3A MYO5B N4BP2 NAA25 NAA30 NAAA NAIF1 NBEA NCAM1 NCAM2 NCK2 NCOA1 NDC1 NDRG1 NDUFA1 NEBL NECAB3 NEK6 NELL2 NGEF NHS NKAP NLGN4X NME8 NMNAT2 NOD1 NOL10 NOX1 NPAS2 NPAS3 NPM2 NPSR1 NR3C1 NR5A2 NRP1 NSMAF NSRP1 NSUN4 NT5C2 NT5C3A NTSR2 NUP153 NUP155 NUP188 NUP205 NUP214 OCA2 ODAD2 OGT OLFM1 OLR1 OR51E1 OR6C3 OSBPL10 OSBPL1A OSBPL9 OTOGL OTUD6A OXNAD1 P4HA2 PABIR2 PABIR3 PACC1 PADI1 PAGE4 PAK1 PAK1IP1 PALM2AKAP2 PAMR1 PARD3 PARN PARVG PAX5 PCDH19 PCDHAC2 PDE1C PDIA6 PDK3 PDZD11 PDZD2 PDZD8 PEBP4 PECR PELI3 PEX1 PEX11G PFKFB3 PGRMC1 PHACTR1 PHF21B PHGDH PHKA2 PHTF1 PIK3C2B PIK3C2G PIK3C3 PIKFYVE PIN4 PIPOX PIR PITPNM3 PJA1 PKD2 PLA2G12A PLAAT5 PLAC8 PLCB4 PLEK2 PLEKHA1 PLPP1 PLSCR4 PMS1 PNPLA4 PODN POLR2B POLR2E POLR3A POP1 PORCN PPARA PPEF1 PPP1R3F PPP2R1B PPP2R2B PQBP1 PRCP PRDM11 PRDM15 PRDM8 PRKAG2 PRKCE PRKDC PROX1 PRPS2 PRRX2 PSEN2 PSMD12 PSPH PTBP3 PTPA PTPRE PTPRK PYROXD1 PYY R3HCC1L RAB11FIP3 RAB11FIP4 RAB33A RAB3GAP2 RAB7B RAD21 RAD54L2 RADIL RAI2 RALB RALGPS1 RAPGEF1 RAPGEF4 RARB RBBP7 RBKS RBM19 RBPMS RCN2 REPS2 RETREG1 RFLNA RFWD3 RGL1 RGS17 RGS8 RHBDF2 RHBDL2 RIMS1 RIPK1 RLBP1 RNF113A RNF14 RNF214 ROR1 RPAP2 RPL13 RPL39 RPP40 RPS6KC1 RRP1B RSL24D1 RSPO2 RTCB RTN3 RUFY1 RUFY3 SAG SAP30BP SARDH SART1 SCEL SCGN SCLY SCML2 SCN4A SCN8A SCTR SDC4 SDK1 SEC14L1 SEL1L3 SELENON SEMA4D SEMA5A SERPINA6 SERPING1 SERTAD4 SH2D4B SH3GLB2 SH3KBP1 SH3PXD2A SH3PXD2B SH3RF1 SH3TC2 SHROOM2 SHROOM4 SIM2 SIPA1L2 SIRAL2 SLAMF1 SLC15A1 SLC19A1 SLC1A3 SLC22A2 SLC22A23 SLC22A3 SLC22A4 SLC24A4 SLC25A25 SLC2A13 SLC35B3 SLC35E3 SLC37A1 SLC38A5 SLC38A6 SLC39A12 SLC39A13 SLC44A5 SLC67A1 SLC9A4 SLCO3A1 SLCO5A1 SLIT3 SLITRK4 SLU7 SLX4IP SMARCA4 SMC1A SMC6 SMO SMYD2 SND1 SNRPA SNU13 SNX31 SPG21 SPINT4 SPRY1 SPRYD7 SPTLC3 SQLE SRGAP2 SRP68 SRPX ST18 ST3GAL1 ST6GALNAC4 ST6GALNAC6 ST8SIA6 STIM1 STK24 STK4 STOM STON2 STRA8 STS STX5 STXBP1 SUCLA2 SUGT1 SULF2 SVEP1 SVIL SVOPL SWT1 SYAP1 SYNE3 SYNPO2 SYNPR SYP SYT9 SYTL2 SYTL5 TAB1 TAF1B TAF6L TANC2 TAPT1 TBC1D19 TBC1D2 TBC1D22A TBC1D30 TBC1D7 TBC1D8B TBCEL TBL1X TBX19 TBXAS1 TCL1B TDRD10 TEC TENM3 TENT5A TESC TESK2 TEX14 TEX29 TFE3 TFR2 TG TGFBR3 THOC2 TIAM1 TIMM17B TIMM8A TKFC TKT TLL2 TMCO4 TMEM134 TMEM163 TMEM169 TMEM184B TMEM185A TMEM187 TMEM232 TMEM239 TMEM255A TMPRSS11A TMPRSS6 TNFRSF19 TNFSF13B TNIK TNS3 TOMM34 TPD52 TPK1 TRAF3 TRAF5 TRAPPC9 TREM1 TRERF1 TRIP11 TRMT11 TRMT61B TRRAP TSHZ2 TTC17 TTC23 TTC39C TTK TTL TWIST2 TXLNA TXLNG UBA1 UBASH3B UBE2E1 UBE2H UBTD2 UCP3 UGCG UGDH UNC13C UNC5D USP11 USP12 USP18 USP40 USP46 USP9Y UST UVRAG VANGL2 VAT1L VAV2 VCAN VCL VGLL1 VPS13B VPS36 VPS53 VWC2 WBP2NL WDFY3 WDFY4 WDR19 WDR55 WDR59 WDR70 WDR91 WLS WWC3 WWOX XK XKR7 XPNPEP2 XPO6 XRCC2 XRCC5 ZBED11 ZBTB21 ZC3HAV1 ZC3HAV1L ZDHHC15 ZEB1 ZFP2 ZFP30 ZFP37 ZFP64 ZMAT1 ZMYND8 ZNF146 ZNF326 ZNF385B ZNF398 ZNF408 ZNF567 ZNF608 ZNF609 ZNF618 ZNF710 ZRANB3 ZRSR2

Column: srep39883-s2.xls-Table_S2-Unnamed_10
Caption: Supplementary Tables
Genes (926): A2M ABCA4 ABCB7 ABCC1 ABCC3 ABCG2 ABL1 ABLIM1 ABLIM3 ABTB2 ABTB3 ACBD6 ACOT12 ACOT7 ACOX1 ACSL4 ACSS3 ACTMAP ACVR2B ADAM12 ADAMTS16 ADAMTS9 ADAP2 ADARB2 ADCY2 ADCY3 ADCY5 ADCYAP1R1 ADGRG1 ADGRG2 ADRA1B AFAP1L1 AFAP1L2 AFDN AFF2 AFG2B AGAP1 AGAP3 AGL AGPAT4 AHI1 AICDA AK5 AKAP11 AKAP17A AKT3 ALDH1L2 ALK AMMECR1 AMOT ANK1 ANK2 ANKH ANKRD6 ANOS1 AP3B1 APAF1 APBB2 APOA4 APOD APP AREL1 ARFGAP3 ARFIP1 ARHGAP12 ARHGAP23 ARHGAP24 ARHGAP25 ARHGAP26 ARHGAP27 ARHGAP6 ARHGAP8 ARHGEF28 ARL1 ARSG ASAP2 ASB13 ASXL2 ATE1 ATP10D ATP2A3 ATP2B3 ATP2C2 ATP5PB ATP6V0A4 ATP9A ATRNL1 ATXN7L1 AURKA B3GLCT BABAM2 BACE2 BACH2 BCCIP BCOR BCORL1 BDKRB2 BEX5 BFAR BFSP1 BGN BLVRA BMI1 BMP6 BMP7 BOD1L1 BPIFA3 BPIFB2 BPIFB3 BPNT1 BRAT1 BRD3 BRINP3 BSPH1 C17orf67 C1QA C1QTNF6 C2CD2 C6orf118 C6orf62 CACHD1 CACNA1F CACNG4 CADM4 CAMK1D CAPN7 CARS1 CAT CATSPERB CC2D2A CCBE1 CCDC149 CCDC170 CCDC198 CCDC38 CCL5 CCM2 CCNY CD22 CD244 CD38 CD44 CD53 CD99L2 CDA CDC42BPA CDCA7 CDCP1 CDH13 CDH4 CDK1 CDK16 CDK8 CDKL5 CELSR1 CEMIP CEP295 CEP85L CEPT1 CFAP20DC CFAP221 CFAP298 CFAP47 CFAP58 CFAP77 CHCHD3 CHRDL1 CHST7 CIMIP1 CIZ1 CKAP5 CLCN4 CLCN5 CLDN4 CLEC7A CLIC5 CLIP2 CLMN CLRN2 CLSTN2 CLVS1 CMIP CNGB1 COG6 COG7 COL14A1 COL4A1 COL4A2 COLGALT2 COMMD10 COPG2 CORIN CPED1 CPLANE1 CPNE5 CPT2 CPXM2 CRYL1 CSGALNACT1 CTDSPL CTH CTNNA2 CTNNAL1 CTNND2 CTPS2 CXorf38 CXorf58 CYB5B CYBB CYP24A1 CYRIA DBNDD1 DCDC2C DDC DDX46 DENND10 DEPDC1B DGKH DGKK DHCR24 DHX8 DIAPH1 DIPK2B DKK3 DMTN DNAAF11 DNAJB14 DNAJC3 DNM1 DOCK5 DOK5 DOP1B DPM2 DPP6 DPY19L3 DPYD DPYSL2 DPYSL5 DRC11 DSCAM DUSP4 DYNC2I2 E2F6 EBF3 ECE1 EDRF1 EEA1 EEIG2 EFCAB5 EFCAB6 EFHC2 EGFLAM EIF1AX EIF2AK3 EIPR1 ELK1 ELMO1 ELMOD3 EMCN EML6 EN1 ENDOD1 ENPP2 EPHA4 EPRS1 ERGIC1 ESRRB ESRRG ESX1 ESYT2 ETV3L EVA1C EXO1 EXOC7 EXT2 F13A1 F8 F8A1 FADD FAF1 FAM135B FAM168A FAM169A FAM186B FAM221B FANCA FANCI FANK1 FAT3 FBLIM1 FBLN5 FBN2 FBXO15 FBXO3 FBXO36 FGF13 FGF6 FHDC1 FHL1 FIGNL1 FKBP1A FKBP9 FLG2 FNDC1 FOXN3 FRAS1 FRMD4B FRMD7 FRMPD3 FRMPD4 FYB1 G6PD GAB1 GAB3 GABRA3 GAL3ST3 GALNT16 GALNT2 GALNT8 GALNTL5 GAS2L3 GBP2 GBP5 GCLC GCN1 GDAP2 GEN1 GFRA1 GHR GIMAP2 GLE1 GLG1 GLI2 GLMN GLT6D1 GMDS GNA12 GNAL GON7 GOT1 GPAT3 GPAT4 GPATCH1 GPATCH2 GPC3 GPC4 GPKOW GPM6B GPR158 GPR50 GRHL3 GRIA3 GRIP1 GRK5 GRSF1 GSDME GSG1L GSG1L2 GTF3C1 GTF3C5 HAL HAUS7 HCCS HDAC6 HEATR5B HELB HERC5 HEXIM2 HGSNAT HHAT HHIPL1 HIP1 HIVEP2 HLCS HOXB7 HOXB8 HPDL HPS4 HPX HS3ST3A1 HSD17B4 HSF1 HSPA12A HTRA1 IFRD1 IFT172 IFT54 IGHMBP2 IGLON5 IGSF3 IKBKB IKBKG IL13RA1 IL1RAPL2 IL4R IMP3 IMPG1 INPP5D INSC INSIG1 INTS6L INTU IQSEC2 IQSEC3 ITGA2 ITGA3 ITGA5 ITGAL ITGB1BP1 ITGB3 ITIH1 ITSN1 JADE3 JAG1 JPH3 KALRN KAT2B KCMF1 KCNIP4 KCNJ3 KCNK10 KCNK12 KCNK5 KCNN3 KIAA0513 KIAA1217 KIAA1549 KIF15 KIF19 KIF26B KIF6 KIZ KLF9 KLHL2 KPNA7 KXD1 LAMB3 LAMC3 LAPTM4B LAS1L LDAH LEMD2 LGR6 LHFPL2 LHPP LIMK1 LITAF LPCAT1 LRCH1 LRIG1 LRRK2 LTBP1 LTBP2 LTN1 LVRN LYN LYPD6 LYST MAGED1 MAGED2 MAGED4B MAGEE2 MAGI1 MAGIX MAGT1 MAMLD1 MAN1A2 MAOA MAOB MAP1B MAP2K4 MAP7D2 MAP7D3 MAPRE2 MATN1 MBNL2 MBNL3 MBOAT1 MBTPS1 MCUR1 MDH1B MDM4 ME3 MECP2 MED27 MEP1B MEPE METTL25 MGAT4A MGAT5 MGRN1 MICALL1 MICU1 MID1 MID2 MINDY4 MINPP1 MKI67 MKKS MORF4L2 MPEG1 MPP1 MPP3 MPP7 MREG MRPS35 MRPS6 MTBP MTM1 MTMR1 MTNAP1 MTRF1 MUC4 MUTYH MVK MVP MYO10 MYO16 MYO1B MYO1D MYO1E MYO5A NAA25 NAAA NANS NARF NARS2 NCALD NCAM1 NCK2 NDRG1 NDUFA1 NDUFA10 NEBL NEDD4L NEK1 NEK2 NFATC2 NHS NKAIN1 NLGN4X NMNAT2 NMT2 NOD1 NOL10 NOX4 NPC1 NPM2 NR3C1 NSRP1 NT5DC1 NTAQ1 NTM NUAK1 NUCB2 NUP188 NUP214 NXT2 OCIAD2 ODAD2 ODAD4 OFD1 OGT OLFM1 OR51D1 OSBPL10 OTC OTOG OTOGL OTUD4 OTUD5 PAAF1 PABIR3 PACC1 PACS1 PAGE4 PAICS PALMD PAMR1 PAPOLA PARD3 PARD6B PARN PARP11 PAX5 PCDH15 PCDH19 PCSK9 PDE10A PDE6D PDE9A PDGFRB PDLIM5 PDZD11 PDZD2 PDZD4 PECAM1 PECR PEMT PEX1 PFKFB3 PGAP3 PGD PGRMC1 PHACTR1 PHACTR2 PHEX PHF21A PHF21B PHF6 PIK3AP1 PIK3C3 PIN4 PIR PITPNC1 PIWIL4 PJA1 PKD2 PKD2L1 PKN2 PKP1 PLCB4 PLCD3 PLPP1 PLPP4 PLXNC1 PODN POGLUT2 POLR2B POLR3A POP4 PPARG PPEF1 PPP1CB PPP1R14C PPP1R16B PPP1R3F PPP2R2B PPP2R5C PPP4R4 PQBP1 PRDM11 PRDM12 PRDM15 PREPL PRIMA1 PRKCE PRKCQ PRKDC PRMT2IP PRMT3 PRMT8 PROM1 PRPS1 PRPS2 PRRC2C PRRX2 PRSS56 PRSS58 PTGFR PTPN13 PTPN2 PTPRE PTPRJ PTPRK PUDP PVALB QTGAL RAB11FIP2 RAB11FIP4 RAB20 RAB33A RAB3B RAB3GAP2 RABGEF1 RAD21L1 RAD54L RADIL RAE1 RAI14 RAI2 RALGPS1 RALGPS2 RAPGEF1 RAPGEF2 RASGRF1 RASGRP1 RBBP7 RBL1 RCN2 RCOR3 RCVRN RECQL5 REDIC1 REPS2 RETREG1 RFFL RIBC1 RIMS1 RNF113A RNF13 RNF157 RPAP2 RPS6KA3 RRP12 RS1 RTF2 S1PR4 SAMD8 SAP30BP SASH3 SATB1 SCD5 SCML1 SCN4A SCRN1 SCTR SCUBE2 SDK1 SDK2 SEC23B SEMA5A SEMA6A SERGEF SERPINA5 SERPINA6 SFMBT2 SFT2D1 SFTPB SFXN5 SGCB SH2D4B SH3BGR SH3GLB2 SH3KBP1 SH3PXD2B SH3RF1 SHROOM3 SIGLEC5 SIPA1L2 SLC10A6 SLC10A7 SLC15A1 SLC1A7 SLC22A23 SLC22A3 SLC22A4 SLC24A2 SLC25A48 SLC26A2 SLC26A7 SLC34A2 SLC35B3 SLC35E3 SLC35F3 SLC37A1 SLC39A11 SLC39A13 SLC39A9 SLC44A1 SLC45A4 SLC4A4 SLC4A5 SLC9A6 SLIT2 SLIT3 SLITRK4 SLX4IP SMAD3 SMC1A SMC6 SMO SMS SMYD2 SMYD3 SNRPA SNTB1 SNX25 SOAT1 SPATA17 SPATA6 SPATS2 SPINT4 SPOPL SRGAP2 SRP68 SS18 ST3GAL1 STARD5 STK24 STK35 STPG1 STXBP1 SVOPL SWI5 SWT1 SYAP1 SYNE1 SYNE3 SYNJ1 SYNPR SYP SYT1 SYT13 SYT14 SYTL5 TACC2 TANC2 TAOK3 TBC1D14 TBC1D19 TBC1D30 TBC1D5 TBC1D8B TBL1X TDRD5 TG THOC2 THSD7B TIAM1 TIMM17B TJP2 TKT TLL2 TMC3 TMC5 TMEM130 TMEM134 TMEM161B TMEM163 TMEM169 TMEM184B TMEM239 TMEM255A TMEM273 TMEM51 TMEM61 TMEM63A TMSB15A TNFRSF19 TNFRSF21 TOR1A TPD52 TPST1 TRAF5 TRAM2 TRAPPC9 TRIM25 TRIM43 TRIP11 TRPM2 TRRAP TRUB1 TSHZ2 TSPAN5 TSPAN6 TSPAN9 TSPYL2 TTC21A TTC3 TTC8 TTI1 TTK TTLL1 TTLL8 TUBA1C TUT7 TXLNG UBA1 UBXN4 UNC5B USP12 USP36 USP40 USP42 USP44 USP6NL USP9X USP9Y UST UTP18 UTP20 UVRAG UXS1 VAV2 VWC2 WASHC5 WBP2NL WDFY4 WDHD1 WDR19 WDR31 WDR47 WDR55 WDR70 WDR76 WDR77 WDR83OS WIPF1 WNT8A WWC3 XK XPNPEP2 XRN2 YTHDC2 ZBTB24 ZC2HC1A ZC3H3 ZDHHC20 ZDHHC3 ZFP14 ZFP64 ZIC3 ZMYND11 ZMYND8 ZNF133 ZNF346 ZNF423 ZNF449 ZNF512 ZNF568 ZNF608 ZNF622 ZNF655 ZNF710 ZNF831

Column: srep39883-s2.xls-Table_S3-Unnamed_10
Caption: Supplementary Tables
Genes (1358): A2M AADACL4 ABCA4 ABCB7 ABCC1 ABCC3 ABCC8 ABCD3 ABCG1 ABCG2 ABHD2 ABHD6 ABL1 ABL2 ABLIM1 ABLIM2 ABLIM3 ABR ABTB2 ABTB3 ACACA ACADSB ACOX1 ACSF3 ACSS3 ADAM12 ADAMTS14 ADAMTS16 ADAMTS20 ADAMTSL1 ADAT1 ADCY1 ADCY3 ADCY5 ADCYAP1R1 ADD2 ADGRD1 ADGRE1 ADGRF5 ADGRG2 ADGRL2 ADGRL3 ADIPOR1 ADK ADORA1 ADPRHL1 AFAP1L2 AFDN AFF2 AGAP1 AGAP3 AGFG2 AGK AGPAT4 AHI1 AK5 AKR1B1 AKT3 ALDH7A1 ALG14 ALK AMDHD1 AMN AMOTL1 AMZ1 ANK1 ANK2 ANKHD1 ANKMY1 ANKRD13D ANKRD27 ANKRD6 ANO1 ANO4 ANOS1 ANTXR1 ANXA10 ANXA6 APBB2 APIP APLP2 APOOL APP APPBP2 AQP10 AR ARAP1 AREL1 ARFGAP3 ARHGAP12 ARHGAP21 ARHGAP23 ARHGAP25 ARHGAP26 ARHGAP27 ARHGAP6 ARHGEF10 ARHGEF3 ARHGEF6 ARL2 ARMC1 ARMC10 ARSG ARSK ASAP2 ASB10 ASB18 ASRGL1 ASTE1 ASXL2 ATE1 ATG2B ATG3 ATP23 ATP6V0D2 ATP6V1C1 ATP9A ATRNL1 ATRX ATXN7L1 AZIN2 B3GALT2 B3GLCT BABAM2 BACE2 BAIAP2L1 BARD1 BAZ1A BCAR3 BCAS1 BCAS4 BCAT1 BCORL1 BDKRB2 BEND2 BEND4 BFAR BICRA BIRC6 BLTP3B BLVRA BMP1 BMP6 BMP7 BMX BNIP3 BPIFB2 BRAF BRCA1 BSPH1 BTF3 BTK C10orf90 C12orf56 C1orf115 C1orf74 C2CD3 C6orf58 CA8 CAB39L CABLES1 CACHD1 CACNA1C CACNA1E CACNA1S CACNA2D1 CACNG5 CADPS2 CAMK1D CAMP CAMSAP2 CAMTA2 CAPN7 CAPSL CASP10 CASP3 CASQ2 CAT CBFA2T3 CBL CC2D2A CCBE1 CCDC13 CCDC170 CCDC198 CCDC30 CCDC68 CCDC73 CCL11 CCM2 CCNT1 CD101 CD109 CD22 CD300LG CD38 CD40 CD44 CD47 CD53 CD83 CD96 CDADC1 CDC14A CDC42BPB CDC7 CDCA2 CDCP2 CDH11 CDH22 CDH23 CDH4 CDK1 CDKL3 CEACAM19 CECR2 CELF2 CEP170B CEP192 CEP290 CEP83 CEP85L CEP89 CFAP161 CFAP20DC CFAP221 CFAP44 CHCHD2 CHCHD3 CHD7 CHN2 CHST11 CHST9 CIB2 CIB4 CILK1 CIZ1 CLCA2 CLCN1 CLDN14 CLEC18A CLEC2D CLEC3A CLEC7A CLIC5 CLMN CMIP CNNM1 CNR1 CNTNAP5 COL16A1 COL27A1 COL4A1 COL4A4 COL5A1 COL6A5 COLEC11 COLGALT2 COPG2 COPS4 CP CPAP CPNE3 CPNE4 CPNE5 CPPED1 CPSF3 CPT2 CPVL CPXM2 CREB1 CRIM1 CRYL1 CRYZL1 CSMD2 CSPG5 CTNNA1 CTNNA2 CTPS2 CTSH CUBN CWF19L2 CWH43 CYP24A1 CYRIA DAPK1 DBNDD1 DCAKD DCDC2 DCHS2 DCLRE1C DCUN1D4 DCX DDB1 DDC DDX59 DDX60 DEFB116 DENND10 DENND2B DENND3 DERA DESI2 DGKH DGKZ DHCR24 DHX32 DHX8 DIAPH2 DIP2B DIS3L DIS3L2 DIXDC1 DKK3 DLD DLG3 DLGAP1 DLGAP2 DMP1 DMXL1 DNAAF11 DNAH10 DNAJB14 DNAJC3 DNAJC6 DNMBP DNMT3A DOCK5 DOCK7 DOK5 DOP1B DPM1 DPM3 DPP6 DPYD DPYSL2 DPYSL5 DRC8 DRD2 DSCAM DSG4 DSP DTD1 DTNBP1 DUOX1 DUSP21 DYNC1I1 DYNC2I2 DYNLT3 DYRK4 DZIP1 E2F1 E2F6 EAPP EBF3 ECD ECHDC2 ECHDC3 EDARADD EDRF1 EEF2 EFCAB6 EFHC2 EFHD1 EGFL6 EIF2AK3 EIF3M EIF4E2 EIPR1 ELAC2 ELF1 ELMO1 ELOVL6 EMC8 EMILIN2 EML6 EMX1 ENOPH1 ENOX1 ENPP2 ENTHD1 ENTREP1 EP300 EP400 EPB41L3 EPRS1 ERBIN ERCC3 ERCC6L2 ERG ERGIC1 ERI3 ERMAP ERP44 ESRRG ESYT2 ETFA ETS1 ETV3L ETV6 EXO1 EXOC2 EXOC7 EXOSC2 EXPH5 EXT2 EYA2 F13A1 F7 FA2H FAAH FADS2 FAF1 FAM124A FAM135B FAM13A FAM161B FAM163B FAM168A FAM186A FAM221B FAM78A FANCA FANK1 FAR1 FASTKD2 FAT1 FAT2 FAT3 FBLIM1 FBLN5 FBN2 FBP1 FBXL18 FBXO15 FBXO3 FCHSD2 FERMT3 FGF1 FGF12 FGF23 FGF6 FGFR2 FHDC1 FHL1 FHL5 FIBCD1 FIGNL1 FKBP9 FLRT1 FLT1 FLT3 FLVCR1 FMNL2 FNBP1 FNDC1 FOXN3 FUBP3 FYB1 FZD3 GALK2 GALNT15 GALNT16 GALNT18 GALNT2 GALNT8 GAPVD1 GAS2L3 GAS6 GAS7 GBP2 GBP4 GBP6 GBX1 GCN1 GDAP2 GDI2 GDPD5 GET1 GFPT1 GGA3 GHR GIMAP2 GINS4 GKN2 GLG1 GLI2 GLMN GLP2R GLRX3 GLT6D1 GMDS GNA12 GNAL GNB5 GNRH1 GOLIM4 GPA33 GPAM GPAT3 GPATCH1 GPC3 GPD1L GRAMD1A GRAMD1C GRAP2 GRB10 GRHL1 GRHL2 GRIK1 GRIK4 GRIN2B GRIP1 GRK4 GRK5 GRM1 GSDMC GSG1L GSG1L2 GTF3C1 GTF3C5 GUCY1A1 HADH HAL HARS1 HDAC4 HDAC5 HEATR5B HELB HELQ HERC3 HERC5 HFM1 HGSNAT HHAT HINT3 HIP1 HIVEP1 HIVEP2 HLCS HMGCS2 HNRNPA2B1 HNRNPA3 HPS4 HPS5 HPX HR HRH2 HS3ST3A1 HS6ST2 HSDL1 HSPA12A HTR2A HTR2B HTR2C HTRA1 HTT HUNK HYCC1 HYKK ICAM2 IFT54 IGBP1 IGF1R IGF2R IGSF21 IL10RA IL1RAPL2 IL20RA IL22RA2 IL6R INPP4A INPP5D INSIG1 INSL6 INTS10 INVS IQCE IQSEC3 ITGA11 ITGA2B ITGAD ITGAL ITGB1BP1 ITGB3 ITGB4 ITGBL1 ITIH1 ITIH3 ITIH5 ITPK1 ITPKC ITSN2 JAKMIP1 JAKMIP3 JARID2 JPT1 KALRN KAT2A KATNIP KCNAB3 KCNIP4 KCNK1 KCNK13 KCNN3 KCNQ5 KCNT1 KCNT2 KCTD9 KDM1B KDM3A KIAA0232 KIAA0319 KIAA0513 KIAA1217 KIAA1549L KIAA1755 KIAA1958 KIAA2012 KIF15 KIF18A KIF19 KIF27 KIF2C KIF4A KIF5C KIFAP3 KIT KL KLF13 KLF9 KLHL3 KMO KMT2A KPNB1 KRT20 KSR1 LAMC3 LAPTM4B LARGE1 LCA5L LCN12 LDAH LDHB LDHD LDLRAD3 LDLRAD4 LEF1 LEP LETM1 LIN7A LMLN LMX1A LNX2 LPGAT1 LPO LRCH1 LRFN2 LRP8 LRPPRC LRRC2 LRRC27 LRRC40 LRRC63 LRRC7 LRRC8A LRTM1 LTA4H LTBP2 LVRN LYAR LYPD6 LYRM7 LYST M1AP MACROD1 MAGI3 MAGT1 MAK MALT1 MAMLD1 MAOB MAP1B MAP2K4 MAP6 MAPRE2 MBNL2 MBOAT1 MBTD1 MBTPS1 MCF2L2 MCUB MCUR1 MDC1 MDM4 MECOM MED12 MED25 MED27 MEGF9 METTL25 MGAM2 MGAT5 MGAT5B MGMT MGRN1 MICAL3 MICU1 MID1 MID2 MINPP1 MKI67 MKNK1 MLEC MMP17 MMRN1 MNAT1 MOCS3 MOG MOGAT1 MOK MOV10 MPP3 MPP7 MPPED2 MRC2 MREG MROH2A MRPL48 MRPS31 MRPS35 MSL3 MT-CO1 MT-ND2 MTMR2 MTSS1 MTUS2 MUC4 MVP MX2 MYBPC3 MYBPH MYH10 MYH15 MYLK4 MYO10 MYO16 MYO19 MYO1B MYO1E MYO3A MYO7A N4BP2 NAA16 NAAA NALF2 NARS2 NAT10 NAV1 NCALD NCAM1 NCF4 NCOA1 NCOA7 NDC1 NDP NDRG1 NDRG4 NDUFA10 NEBL NECAB3 NECTIN1 NECTIN2 NEK1 NEK2 NEK5 NELL2 NFATC2 NFE2L3 NGEF NHS NINL NKAIN2 NLGN4X NMD3 NMI NMRK1 NMT2 NOL10 NOM1 NOX4 NPAS2 NPC1 NPC1L1 NPHP4 NPSR1 NR2C1 NR3C2 NR5A2 NR6A1 NRP1 NRSN2 NRXN2 NSMCE4A NT5M NTM NTNG1 NTSR2 NUCB2 NUDCD3 NUDT9 NUP133 NUP188 NUP210 NUP214 NWD1 OAF OAT OBI1 OCA2 OCIAD2 ODF2 OLFM1 OLFM4 OLR1 OPRK1 OR51D1 OR51E1 OR52B2 OSBPL10 OSBPL3 OTOGL P3H2 PACS1 PALMD PAN3 PAPPA2 PARD3 PARM1 PARN PARP11 PARP16 PARP8 PAX5 PCDHAC2 PDE1C PDE6A PDE6D PDE9A PDGFRB PDHA1 PDHX PDIA6 PDLIM5 PDZD8 PEAK1 PEBP4 PECAM1 PECR PEDS1 PFKFB3 PFKP PGCKA1 PGD PGLYRP3 PHACTR1 PHACTR2 PHACTR3 PHF11 PHF20 PHF21B PHF8 PHGDH PIK3R5 PIP4K2A PIR PITPNC1 PITPNM3 PITRM1 PKD2 PLA2G6 PLCZ1 PLEK2 PLEKHA1 PLG PLPPR5 PLSCR4 PLXDC1 PLXNC1 PNLDC1 PNPLA4 PODN POLR3A POP1 PPARA PPARG PPIH PPP1R16B PPP1R17 PPP2R5C PRCP PRDM11 PRDM15 PRDM8 PRIMA1 PRKCA PRKCE PRKCQ PRKDC PRKG1 PRKG2 PRKX PRMT2IP PRMT3 PRMT8 PROKR1 PRP4K PRPSAP1 PRR13 PRR5L PSMD12 PSPH PTCH1 PTGS1 PTPA PTPN1 PTPN13 PTPN2 PTPN21 PTPRE PTPRG PTPRJ PTPRT PTPRU PVALB QTGAL RAB11FIP4 RAB19 RAB20 RAB3B RAB3GAP2 RAB7B RABEP1 RAD21 RAD21L1 RAD54L2 RADIL RAE1 RAI2 RAMP1 RAPGEF2 RAPGEF4 RAPGEF5 RBKS RBL1 RBM19 RBM33 RCAN2 RECQL5 RELL1 REPS2 REXO4 RFLNA RFX8 RGS10 RGS17 RHAG RHBDF2 RIMS1 RIPK1 RIPK4 RIPOR3 RLBP1 RMND1 RNF144A RNF157 RNF19A RNF214 RNF32 ROR1 ROR2 RP1 RPF2 RPGR RPL26L1 RPP40 RRM2B RRP12 RRP15 RRP1B RRP36 RTF2 RTN3 RUFY1 RUFY4 RUNX1 S1PR3 SAE1 SAFB SAP30BP SARDH SART1 SAT2 SCARB2 SCD5 SCLY SCN8A SCNN1A SCPEP1 SCRN1 SCTR SCUBE1 SCUBE2 SCYL3 SDK1 SEC14L1 SEC14L5 SEC31A SEL1L3 SEMA4D SEMA5A SEMA5B SERGEF SERPINA5 SERPINC1 SERPING1 SERTAD4 SETD1A SETD3 SF3B1 SFI1 SFMBT2 SFRP1 SFSWAP SFTPB SFXN4 SGCB SGMS1 SGO2 SGPP2 SH3KBP1 SH3PXD2B SH3RF1 SHQ1 SHROOM2 SHROOM3 SHTN1 SIL1 SIM1 SIRT5 SLC10A6 SLC12A8 SLC15A1 SLC19A1 SLC1A2 SLC1A3 SLC1A7 SLC22A15 SLC22A2 SLC22A23 SLC22A3 SLC25A25 SLC25A37 SLC25A48 SLC26A2 SLC27A1 SLC27A6 SLC2A13 SLC37A1 SLC38A1 SLC39A11 SLC39A12 SLC44A5 SLC4A1AP SLC4A4 SLC4A8 SLC5A1 SLC66A3 SLC6A12 SLC6A15 SLC6A2 SLC7A1 SLC7A9 SLC8B1 SLC9A1 SLCO5A1 SLIT3 SMAD6 SMC3 SNCA SND1 SNRPA SNRPG SNTB1 SNU13 SNX10 SNX15 SNX30 SNX31 SOAT1 SORCS1 SPAG6 SPAM1 SPARCL1 SPATA17 SPATA6 SPEF2 SPI1 SPIRE2 SPRY1 SPRYD7 SPTLC1 SRBD1 SRGAP2 SRP54 SRP68 SSR1 ST3GAL1 ST6GALNAC1 STARD10 STARD3NL STARD5 STEAP3 STIM1 STK24 STK26 STK31 STK4 STMND1 STOX2 STRA8 STRADA STS STT3A STX3 STYK1 SUCLA2 SULF2 SVIL SVOPL SYNE1 SYNE3 SYNJ1 SYNPR SYT1 SYT13 SYT9 SYTL2 SYTL3 SYTL5 TAB1 TACC2 TAF1B TAF4 TANC2 TASOR2 TBC1D13 TBC1D14 TBC1D19 TBC1D2 TBC1D22A TBC1D30 TBC1D7 TBC1D8B TBCD TBCEL TBL1X TBX19 TBX5 TBXAS1 TCERG1 TCP11L1 TDRD7 TDRD9 TEAD4 TEC TEKT1 TEN1 TENT5A TERF2IP TESC TESK2 TEX11 TEX29 TFEC TFF3 TG TGFBR3 TGFBRAP1 TGM2 TGM3 THAP12 THEM5 TIAM1 TIMCC TIPRL TKFC TLN1 TLR10 TLR5 TMC3 TMCC3 TMED8 TMEM128 TMEM132B TMEM144 TMEM169 TMEM198 TMEM239 TMEM255A TMEM273 TMEM40 TMEM44 TMEM51 TMEM53 TMEM61 TMEM63A TMIGD3 TMPRSS15 TMPRSS6 TMTC4 TNFRSF19 TNFRSF21 TNFSF13B TNIP2 TNS3 TOP6BL TOR1A TPK1 TPST1 TRAF3 TRAPPC11 TRAPPC12 TRAPPC9 TRERF1 TRHDE TRIB3 TRIM3 TRIM47 TRIM62 TRIM66 TRMT61B TRMU TRPM2 TRPM8 TRPV1 TRRAP TRUB1 TSHZ2 TSPAN5 TSPAN9 TSSK2 TTC17 TTC23 TTC32 TTC7A TTC8 TTLL1 TTYH2 TUBD1 TUT7 TXNRD1 UBASH3A UBE2D4 UBE2E1 UBE2H UBE2O UBE2V1 UBTD2 UBXN2B UBXN4 UCHL3 UCP3 UMODL1 UNC5D URGCP USP11 USP12 USP18 USP24 USP33 USP40 USP43 USP6NL UST UTP18 UTP20 UVRAG VAMP4 VANGL2 VAPB VAT1L VAV2 VCAN VIPR2 VIT VNN1 VPS11 VWA2 VWC2 WASHC4 WASHC5 WBP2NL WDFY3 WDFY4 WDHD1 WDR19 WDR35 WDR48 WDR55 WDR59 WDR62 WDR70 WDR76 WDR83OS WDR93 WFDC3 WIPF1 WWC2 WWOX XDH XPNPEP2 XPO4 XPO6 XRCC5 XYLB YIPF1 ZAN ZC3HAV1 ZC3HAV1L ZCCHC2 ZDHHC20 ZFP30 ZFP64 ZFYVE28 ZKSCAN1 ZMYND8 ZNF133 ZNF146 ZNF18 ZNF277 ZNF326 ZNF385B ZNF410 ZNF420 ZNF423 ZNF518B ZNF558 ZNF608 ZNF609 ZNF618 ZNF704 ZNF79 ZNF827 ZNF850 ZRANB3 ZRSR2 ZSWIM3

Column: srep39883-s2.xls-Table_S7-Table_S7_Differentially_methylated_genes_associated_with_human_body_size_obesity_and_related_traits
Caption: Supplementary Tables
Genes (253): ABCA4 ABCG1 ABL2 ABLIM1 ADAM12 ADAMTS14 ADAMTSL1 ADARB2 ADCY2 ADCY3 ADCY5 AGAP3 ALK AMDHD1 AMZ1 ANK1 ANTXR1 ARHGAP26 ARHGEF10 ARHGEF3 ASAP2 ASB18 ATXN7L1 BACE2 BACH2 BCAS1 BCAS3 BFSP1 BRAF C10orf90 C2CD2 CA8 CABLES1 CACNA1C CAMK1D CASP6 CATSPERB CCBE1 CCDC38 CCDC88C CDC7 CDH13 CDH22 CDH4 CDK15 CELSR1 CHN2 CHST11 CLVS1 CMIP COL27A1 COL4A1 COL6A5 COMMD10 CRYL1 DERA DGKH DHX32 DIS3L2 DLGAP1 DNM1 DNMT3A DOCK9 DPYSL2 EIF2AK3 ELMO1 EML6 ENOX1 ENPP2 EP400 EPB41L3 ERG ESRRB ESRRG ETV6 EXOC2 F7 FAF1 FAM135B FAM13A FASTKD2 FBLN5 FBN2 FGF12 FOXN3 FOXO3 FUBP3 GALK2 GALNT2 GAS7 GBX1 GCLC GFRA1 GHR GNA12 GPR183 GRIK1 GRIN2B GRIP1 GRK5 GSDMC HDAC4 HIP1 HSPA12A HTR2A IFT172 IGF1R IGSF21 IL1RAPL2 INSC IQSEC3 ITGA5 ITGBL1 ITIH5 JAKMIP1 KALRN KCNIP4 KCNK10 KCNT2 KIAA1217 KIF26B KLHL29 KSR2 LAD1 LDLRAD3 LHPP LIN28A LPGAT1 LRGUK LRRK2 LTBP1 LTBP2 LYN MACROD1 MAGI1 MAT1A MDC1 MECOM MINDY4 MMP17 MMRN1 MYH15 MYO16 MYO1D MYO5B NANS NBEA NCAM2 NEK6 NKAIN2 NPAS3 NPC1 NPHP4 NR3C1 NR5A2 NT5C2 NTM NTNG1 NUAK1 NUCB2 NUDCD3 NUP153 OSBPL3 OSBPL9 OTOGL PAK1 PAPPA2 PARD3 PDZD2 PIK3C2G PLCZ1 PLEKHA1 PPP1R14C PRDM15 PRKCA PRKCE PRKDC PRKG1 PSMD12 PTCH1 PTPRG PTPRJ PTPRT QTGAL RALB RALGPS1 RAPGEF1 RARB RCAN2 RIPK4 RNF144A RNF157 ROR1 SAE1 SCUBE1 SDK1 SEC14L5 SERGEF SFMBT2 SH3PXD2B SHROOM3 SLC12A8 SLC1A2 SLC1A3 SLC22A23 SLC24A2 SLC2A13 SLC38A1 SLC39A11 SLC39A12 SLC39A9 SLC44A5 SLC45A4 SLC7A1 SLIT3 SMAD3 SMYD3 SORCS1 SPEF2 ST18 ST3GAL1 STK35 SVIL SYNE1 SYNPR SYT1 TBCD TDRD5 TGFBRAP1 TMEM132B TMEM184B TRAPPC9 TRIM66 TRIP11 TSHZ2 TTL UNC13C UNC5D UST VIPR2 WDFY4 WDR70 WLS WWC2 WWOX ZBTB24 ZBTB8A ZNF385B ZNF420 ZNF423 ZNF512 ZNF568 ZNF710

Column: srep39883-s2.xls-Table_S15-Unnamed_1
Caption: Supplementary Tables
Genes (37): AMPD3 ANK2 APBB2 ASXL2 CMIP COL14A1 CPED1 DDB1 DNMBP DOCK5 FBXO3 FRY GALK2 GCLC GHR GPATCH1 GRK5 GTF3C1 IFT172 IGSF3 LVRN MACROD1 MPP7 NARS2 NCALD NPAS2 NUAK1 PEBP4 PPP1R16B PRMT2IP PRPS2 PTPN21 QTGAL SEL1L3 SND1 UBE2H WDFY3
